Paper: PMC12529935
Gene lists read by software from the paper's tables and supplementary files (Rummagene). Names were converted to human gene symbols, whatever the organism studied; row order is not kept.

Column: fvets-12-1668137.nxml-Table_4-Gene_symbol
Genes (6): FN1 FSHB GNRH1 GNRHR POSTN SCNN1B

Column: Data_Sheet_1.csv--Gene_name
Genes (51): ADIRF ANKLE2 ASMT CAPN6 CARTPT CCDC40 CLP1 CYTL1 DMRTA2 DNASE1L3 DNM3 ENTPD8 ESM1 FAM107A FGF19 FOXA2 FSHB GBX1 GP1BB GRPEL2 GSC IAPP IGLL1 IRX6 JCHAIN LHX6 LHX8 LMX1B MARCO MSLN MYH7 MYOT NEUROD6 NHLH1 NPPA P2RX4 PITX2 PLPP5 PNPLA2 POSTN POU4F1 RBP4 SCNN1B SHISA3 SLC30A2 SLC41A1 SOCS2 TECTA TPD52L1 VSIG1 WNT8B

Column: Data_Sheet_2.csv--Gene_name
Genes (189): ABCA4 ACMSD ACSM5 AGBL1 AICDA ALKAL2 AMIGO3 ANGPTL7 ANKRD66 ANO1 ANO4 ARC ATP10A ATP12A ATP13A4 ATP7B AVP BAIAP2L2 CACNA1S CAVIN4 CBLN2 CCM2L CCNB3 CD9 CDCP2 CDH20 CFAP65 CHRNA7 CITED4 CKS1B CNGA3 CNTN2 COL6A2 COLEC10 CPAP CRIP1 CRTAC1 CTAGE1 CTXN1 CYP27C1 DCBLD1 DCDC2 DHH DIAPH3 DLGAP1 DOC2B DPP4 EGLN3 ELOVL3 FADS6 FAM107A FAM181B FBLN2 FEV FGF1 FGG FJX1 FN1 FNDC5 FOXL3 GABRA5 GABRQ GADD45G GATM GBX2 GDF10 GLDN GNRHR GPD1 GREB1 GREM2 H3C10 HES5 HEXB HHIP HPCA HPCAL4 HSPB9 HTR1B ID4 IL20RA IMP3 IQUB IRX6 JCHAIN KCNA10 KCNA4 KCNC2 KCND2 KCNN1 KL KRT14 KYNU LAMA1 LAMB3 LIPA LMCD1 LOX LRFN1 LYPD6B LYVE1 MDGA1 MMP23B MMP7 MNX1 MRAP2 MRC2 MTM1 MYB MYH11 MYH7 MYH7B MYLK MYOC NDC80 NDP NDST4 NEK2 NID1 NKX3-2 NMB NMU NOP56 NPY4R NRN1L NTN1 NTS NUSAP1 OLFM4 OPN3 OPRK1 OTULINL OVCH2 P2RY8 PCDH8 PCDHA4 PCDHGC5 PDE1A PDE6H PDZRN4 PHF24 PIWIL1 PLK1 POSTN POU4F2 PRIMA1 PRKAA2 PRKG2 PRTG PTGDS PTGER3 PTGER4 PTGS1 RAD23B RAG2 RNF157 RRBP1 SCGN SCNN1B SERPINB5 SERTM1 SH2D1B SHH SIRPA SLC16A10 SLC17A9 SLC2A11 SLC67A1 SMC2 SMOC2 SMTN SNCG SOCS3 SPINK4 SSTR1 STAR SUCNR1 TCIM TDRD9 TNFRSF8 TNMD TRPC4 TRPC5 UGGT2 UPK1B VGLL3 VOPP1 VWA2 ZPLD1

Column: Data_Sheet_3.csv--Gene_name
Genes (218): ADAM8 ADGRD1 AFF3 ALB ANGPTL4 ANKRD34B APOA1 AQP1 ASCL2 ASIC1 ASTN1 ATP8A1 BAALC BLK BRI3BP BRINP2 C11orf87 C14orf39 CA4 CACNA1B CACNA1E CBLN2 CCDC102B CCDC40 CD14 CDCP2 CDH18 CDH20 CDKN2A CFTR CHCHD10 CHRNA4 CHST1 CLDN2 CLEC3A CLMP COL20A1 COL9A2 COLQ CPLX1 CSTA CTSK CXXC4 CYB5A CYBA CYP24A1 DACT2 DHCR7 DLX3 DNASE2B DPP6 DRD4 DSCAML1 EGR2 EGR3 ELAVL4 ELFN2 ENPP2 ESYT1 F13A1 F5 F9 FAM131A FAM161A FAM193B FAM222A FAXC FBLN1 FDPS FGF23 FHL5 FIBIN FN1 FOXC1 FOXL3 FREM1 FSTL3 GABRA3 GATA5 GCG GLRB GLRX GPNMB GPR158 GRIN3A GRP GSTA3 H3C10 HOPX HOXA10 HOXC10 HSPB8 HTR1E IGSF5 IL13RA2 IL18R1 INA IRX5 ITPRID1 JAKMIP3 KANK1 KCNAB1 KCNC1 KCNC2 KCNG4 KCNH6 KCNJ5 KCNK1 KIAA0319 KIRREL3 KMO KRT18 KRT7 LGSN LNX2 LPAR3 LRRC17 MAFB MAP3K5 MAP6 MEP1B MMEL1 MMP2 MMP28 MMP7 MST1R MT-ND1 MT-ND2 MYCN NEFH NETO1 NGB NHSL1 NR4A2 NR5A1 NSG1 NT5C1A OIT3 PALM PCP4 PDCD1LG2 PDCL2 PDE6H PDLIM3 PIGV PLA2G4F PLN PLPP4 PLPPR4 PLTP PLXDC1 PLXNA2 POSTN PPP1R1A PPP4R4 PRPS2 RAB37 RASGEF1C RASGRF1 RASL11A RAX RHBDL1 RHOBTB3 RIPPLY3 RLN3 RNF208 RSPO1 RUNX1 SACK1F SCG3 SCN2B SCN3B SCN9A SCNN1B SERPINB10 SFRP1 SFRP4 SH3BGRL2 SHOX2 SLC16A12 SLC16A9 SLC18A3 SLC2A9 SLC37A2 SLC4A10 SLC5A1 SOD3 SPINK5 SPIRE1 SREBF1 SSTR3 STC1 STK32B STX1A SV2B SYT6 TGM2 TGM4 TIFA TLR7 TM4SF4 TMEM182 TMEM243 TMEM268 TMOD2 TPO TREM2 TRIM67 TSPAN13 TTC24 TTR TUBB3 VCAN VIPR2 XKR7 ZFPM2 ZNF804B ZP3

Column: Table_1.docx-0-Gene
Genes (7): COL6A2 FN1 FSHB GNRH1 GNRHR POSTN SCNN1B
